Paper: PMC2802653
Gene lists read by software from the paper's tables and supplementary files (Rummagene). Names were converted to human gene symbols, whatever the organism studied; row order is not kept.

Column: v1.xml-Table_1-Target_gene
Genes (5): CD86, RAF1, KIT, INSR, KRAS
